Gene lists read by software from the paper's tables and supplementary files (Rummagene). Names were converted to human gene symbols, whatever the organism studied; row order is not kept.

Genes (11): AIFM3 ARRB1 CD244 CREB5 FA2H RPH3AL SCNN1A TMBIM6 TNFRSF1A VAC14 VWA8
Column: sciadv.adt1644_sm.pdf-0-Gene_name

Genes (11): B2M BRCA1 CD14 CD79A CDK1 HK2 HPRT1 IL1RN ITGAM LEF1 PGK1
Column: sciadv.adt1644_sm.pdf-4-Unnamed_0

Paper: PMC12266127
